Paper: PMC7131892 (part 91 of 222)
Gene lists read by software from the paper's tables and supplementary files (Rummagene). Names were converted to human gene symbols, whatever the organism studied; row order is not kept.

Column: NIHMS1554664-supplement-Sup_DataSet_4.xlsx-GO_BD_FB-Unnamed_28
Genes (201): ACP3, ACSL5, ADCY1, ADCYAP1, ADNP2, AJUBA, AKAP7, AKT1, ALDOB, ANKRD27, ANXA1, ANXA6, AP4B1, ARHGAP15, ATG14, AZIN2, BCL3, BHMT2, BICD1, BLOC1S6, BRD1, CACNA1H, CACYBP, CALM1, CAMK2G, CAMKMT, CAP2, CARM1, CASP3, CDH7, CHCHD5, CHFR, CHRM3, CLASP1, CNN2, CNOT2, CNR1, COPB1, COPE, CPT1A, CRMP1, CTBP2, CTDP1, CYP1A2, DAZAP2, DENR, DHFR, DYNC2I1, EFEMP1, EGF, EIF3E, EIF4G2, ELOVL2, EPHA7, EPS15, ERBB2, ERLIN2, ESR1, EXOSC5, EZR, FDX1, FGFR3, FSTL3, GART, GCK, GFRA3, GOT2, GPS1, GRB10, GRIN1, GSTM1, HEXB, HIF1A, HNRNPC, HSD11B2, HTR1B, IL17A, IRAK3, IRF4, IRS2, JAG1, KATNAL1, KCNV1, KHSRP, KIF1B, KIF4B, KLHL24, LAPTM4A, LDHC, LEF1, LGMN, LIPE, LRIG2, LYPD1, MAIP1, MAP2K1, MAP3K4, MARK2, MAVS, MBD3L5, MCM3AP, MEPCE, MLH1, MLYCD, MMP24, MOGAT3, MRPL28, MST1, MTMR2, MUL1, MUS81, MYH10, MYO9A, MYOG, NDUFAF1, NF2, NME5, NMT2, NOS1AP, NR4A1, NR4A3, OR10J5, OR5AR1, ORMDL2, OXSR1, P2RX1, PAM, PARP11, PDCD7, PDIA2, PDZK1, PFKP, PICALM, PIK3R3, PLTP, PPARG, PPARGC1A, PPM1A, PPP4C, PRKCA, PRMT8, PRPF3, PTPN22, PTPN5, RBFOX1, RBM17, RBM22, RBM27, RGCC, RIN3, RIPK2, SCLT1, SEC23A, SHH, SIRT1, SIRT7, SLC22A24, SLC26A9, SLC27A1, SLC30A3, SLC60A2, SLC8A3, SLCO1C1, SNAP23, SNAP91, SORBS2, SPDL1, SPRY2, STX11, SUFU, SYDE2, SYNE1, TEK, TEKT2, TERF2, TEX15, TFEC, TGFB1, TH, TLL2, TLR3, TMED10, TPX2, TRIM21, TRIM24, TRIM46, TRIP11, TSKU, TTC17, TTN, TUBA1B, UBB, VTI1B, WAPL, WNT1, WNT5B, WRAP53, YEATS4, ZBTB48, ZEB2, ZFAND6

Column: NIHMS1554664-supplement-Sup_DataSet_4.xlsx-GO_BD_FB-Unnamed_29
Genes (195): ACAD10, ADAMTS1, AGO4, AKT1, ALKBH4, ALKBH5, ANKRD27, AP1M2, AP1S1, APOE, ARCN1, ARHGEF7, ART4, ATP5F1C, ATP5PD, BAX, BCL2L12, BYSL, CARM1, CASQ2, CDC25B, CDC45, CHRNA4, CHRNB2, CHRND, CLASP1, CLP1, CMKLR1, COL16A1, COPS8, COPS9, CORO1A, CPSF4, CRMP1, CRY2, CTSH, CYBRD1, CYP19A1, DAB2IP, DCAF4, DCC, DCDC2, DDX1, DDX17, DDX6, DEPDC5, DERL2, DKK1, DNAJC5, DUSP26, EEA1, EFNB2, EIF2AK2, EIF4EBP3, EIF4G3, EMX1, ENOPH1, EPHA4, EPN2, ERBB3, FABP3, FAR1, FBXL7, FBXW7, FDFT1, GAD1, GAPDH, GBA1, GLYR1, GPAT2, GPER1, GPI, GRAP2, GRIN3B, GSTM3, GSTO1, HAMP, HEBP2, HIF1A, HNRNPA1, HNRNPC, HOOK2, HOXA5, HRH4, HSP90AB1, ID4, IKBKB, IL17F, IL1RN, IL6, INS, INTS13, IP6K2, ITPR1, KCNJ13, KCNJ4, KDM4D, KIF1C, KIT, LDLRAP1, LILRB2, LITAF, MAPK1, MAPK14, MAPK3, MTOR, MYL3, MYO18B, NCOA2, NDEL1, NDUFA10, NDUFS3, NKX2-2, NMT2, NOD2, NPFFR2, NSFL1C, NUP107, OAS1, OAZ3, OGFOD1, OR10H1, OR5AP2, PANK2, PARP3, PBX1, PCBP4, PDCD10, PDE5A, PDPK1, PFN2, PIAS4, PIGS, PKM, PLA2G3, PLCG1, POLD1, POLD3, PPARG, PPP2R5B, PPP3CA, PRELID3B, PRKACG, PRNP, PRPF38A, PTK7, RARRES2, RFC3, RGS11, RHOQ, RORA, RPGRIP1L, RSAD2, SCN8A, SETD6, SETD7, SETDB1, SGK1, SH3GLB1, SHTN1, SIDT2, SIRT1, SIRT4, SLC11A1, SLC16A1, SLC22A12, SLC25A20, SLC26A11, SLC2A4, SLC8A1, SLC8A3, SMARCA4, SPINT2, STIMATE, STX2, STX6, SYNE1, SYT1, TAB1, TIAM1, TIMM29, TMED2, TNS2, TOB1, TOP2B, TUT4, UBASH3B, UIMC1, VAV3, VPS33A, WNT1, XRCC5, YWHAE, ZDHHC5, ZNF593

Column: NIHMS1554664-supplement-Sup_DataSet_4.xlsx-GO_BD_FB-Unnamed_30
Genes (186): ABAT, ABCA12, ABCC1, ACD, ADARB1, AFG3L2, AKT1, ANG, AOX1, AQP3, ARHGEF1, ASH2L, ASIP, ASS1, ATP5MG, ATP5PB, BAG4, BCL11B, BHMT, BLCAP, BMP6, BRIP1, CACTIN, CATSPERG, CBFA2T3, CBS, CBX5, CCN3, CCNK, CD14, CD84, CDC6, CDCA5, CHRNA4, CHRNA6, CORO1A, CPT1A, CUL7, CXCL17, CYP2R1, DBX1, DHODH, DHX29, DHX9, DNMT3A, DUSP22, EBF2, EGR2, EHD1, EIF3A, ELOVL2, EP300, EPHA8, ERBIN, FBH1, FGF10, FGF17, FGF4, FHOD1, FKBP6, FOXP1, FTO, GDAP1, GEMIN2, GHRL, GLI3, GNRH1, GPLD1, GRIA2, GSK3A, HACD3, HAP1, HR, HSPA2, HTR1B, HTR2B, IDE, ITIH4, KCNMB2, KCNS3, KIF22, KIF5B, KLF4, KLHL20, LDHC, LDLRAP1, LIN28A, LLGL1, LMO2, LSM11, MAP1B, MAPK3, MCM10, MRPS33, MSH2, MTHFS, MYO1G, MYO9B, MYOD1, N4BP2, NECAP1, NECTIN1, NEURL1, NEXN, NF2, NFE2L1, NR1H2, NRP2, NSD3, NUS1, OR8J1, PABPC4, PARD3, PATZ1, PDE4D, PDGFRA, PFN2, PGAP1, PI4K2A, PICALM, PITPNM2, PPARD, PPARGC1A, PPIE, PPP1R12A, PPP2R5E, PRKAB1, PRKAG2, RAB5B, RAPSN, RBX1, RFTN2, RGCC, RHOJ, RNF8, RPL6, RPRD1B, RPTOR, SALL1, SDHC, SEC23A, SEC23IP, SELENOK, SERPINB1, SGSM3, SHANK3, SHPRH, SLA2, SLC22A6, SLC25A42, SLC2A7, SLC4A5, SLC8A3, SMARCA4, SNAP25, SNRPB, SPTB, SPTBN2, SRF, SRP9, SRSF6, STAT3, STXBP3, SYNJ1, TBXAS1, TDG, THEMIS, TIGAR, TMEM108, TP53, TRIM63, TRIP6, TSGA10, TSPAN32, TSPO, TUBE1, TWF2, TWIST1, UBA52, VAMP1, WAC, WASF3, WBP1, XRCC6, ZDHHC12, ZFYVE26

Column: NIHMS1554664-supplement-Sup_DataSet_4.xlsx-GO_BD_FB-Unnamed_31
Genes (180): ACP4, ACTA1, ADAM10, ADAMTS3, ADD1, AGAP2, AKT1, ANKRD2, AP1M1, APOA4, APOB, ARFGAP1, ARFIP2, ARHGEF40, ARSA, ASB2, ATP5PD, BRAT1, C1QTNF4, CACNA1D, CCK, CCL21, CCT8, CDC34, CDK5RAP3, CHERP, CHRNA1, CHRND, CKLF, CLN3, CNTLN, COG4, CRH, CROCC, CTPS1, DAB2IP, DAPP1, DNAI1, DSCC1, DYNC1I2, DYNC1LI2, EEF1AKMT1, EFEMP1, ENDOG, EPN2, ERP44, EYA1, FBXO5, FGF22, FGFR1, GATA4, GDF15, GEMIN2, GLI2, GOSR2, HACD2, HAND1, HAP1, HIF1A, HNRNPC, HPS1, HSPA6, IFT172, IL6R, INSIG2, ITGB3, KCNG2, KDR, L3MBTL2, LCAT, LHX3, LRRK2, MAPKAP1, MARK2, MIEF1, MPV17, MYF6, MYO5B, NAE1, NCAPG2, NDRG3, NDUFA10, NEFH, NFKB2, NOP53, NTSR1, NUBP2, NUCKS1, OR5B3, PARD6A, PARK7, PCYOX1L, PDE9A, PDPR, PEX7, PF4, PGAP3, PITPNM3, PKLR, PKN2, PLEKHA8, PPARG, PPP2CA, PPP4R1, PRKCA, PRKD2, PRMT2, PTK2B, PTPRS, QKI, RAB35, RANGAP1, RDH16, REXO1, RGS4, RHD, RIC3, RIF1, RPS6KB1, RTN4, SCRN1, SDHAF4, SERPINB3, SESN2, SEZ6L2, SFRP1, SIRT1, SLC10A4, SLC12A4, SLC26A6, SLC2A10, SLC32A1, SLC38A7, SLC45A2, SMC1B, SMC2, SMO, SNAP47, SNRNP70, SNRPB2, SNW1, SOX6, SP100, SPTBN5, SRSF1, STK39, STUB1, STX4, SYNGR3, SZT2, TEK, TENM4, TEP1, TERT, TET2, TF, TFAP4, THOC7, TLN1, TMF1, TNFRSF11A, TNRC6C, TRIM21, TRIM28, TSPAN2, UBE2K, VAC14, VAMP8, VAX1, VPS11, VPS33B, WAC, WAPL, WDR1, WNT1, WNT5A, WNT7A, XRCC5, YTHDF1, ZBTB16

Column: NIHMS1554664-supplement-Sup_DataSet_4.xlsx-GO_BD_FB-Unnamed_32
Genes (177): ABCC3, ABCD3, ACAA1, ACR, ACTR1A, ACTR2, ADNP, ADORA2A, AGO1, AKAP9, ALDH3A2, ALDOA, AP1G1, AP3M1, APOC3, AQP1, AQP2, ARCN1, AREG, ARRB1, ATP4B, ATP5MC3, ATP8B4, AXL, BASP1, BIN3, BPGM, BUB1B, CAMK1, CASP8, CAV1, CBS, CDC5L, CETP, CHD5, CHD8, CHRM1, CIRBP, CNIH2, COG6, CRH, CYP1A2, DAZL, DCAF1, DDX1, DDX19A, DERA, DFFB, DLL4, DNAJC2, DRD2, EFHC1, EHHADH, ELOB, EMX1, EPHA3, EZH2, FAIM2, FGF10, FH, FLT3, FRS2, GATA3, GCHFR, GCK, GGA2, GLRA3, GRIA1, H3-3B, HAUS2, HIF1A, HIPK3, HIRA, HOMER2, HPCA, HPS5, HTR2B, IL1A, ITCH, ITGA8, JAM3, KAT6B, KATNAL1, KCNS1, LDB1, LETM1, LMF1, LRRTM3, MAIP1, MAP3K13, MARK2, MEF2D, MGST2, MIF, MKNK1, MMUT, MTMR9, MYC, MYD88, MYF5, MYL2, MYLK2, MYO3B, NAPA, NAPB, NCAPD3, NCOA5, NDC1, NDUFA2, NEUROD1, NR4A2, NTN4, OR10W1, PAK4, PAK5, PANK2, PCM1, PDLIM5, PGAM2, PIK3R1, PLXNA4, PPM1G, PPP2R2B, PRKAA1, PRMT2, PSEN1, PSME3, PTK2B, PTK6, RIN3, RIOX2, RPGRIP1L, RPS6KA5, SAMM50, SBF1, SCARB1, SCLY, SF3A1, SF3B6, SFPQ, SHANK3, SIRT2, SKOR2, SLAIN2, SLC16A1, SLC18A3, SLC2A9, SNRPN, SORBS1, SPATA22, SRPK1, SRRM4, SRRT, SSX2IP, STAT3, STAT5A, STXBP4, SYT17, SYTL2, TDG, TLR9, TNFRSF11A, TNFRSF1A, TPM4, TRAF5, TRIM5, TRPM2, TUSC2, ULBP1, UNC13A, VAMP1, VTI1A, WIPI1, WNT2, XDH, ZDHHC3, ZNF365

Column: NIHMS1554664-supplement-Sup_DataSet_4.xlsx-GO_BD_FB-Unnamed_33
Genes (172): ACADL, ACADVL, ACTN1, ADGRB3, ADK, AP1B1, AP3S1, AP4B1, ARFGAP1, ASB16, ATP5ME, ATP5MJ, BAIAP2L2, BANK1, BMP6, BPGM, BRCA2, BTBD2, CCL21, CCN2, CCNB1, CHRNA5, CIDEA, CIRBP, CITED2, CMTM3, CNN3, CRHBP, CSK, CTSA, CYC1, DDC, DDX1, DDX17, DGKQ, DLG4, DNAJA1, DNM2, DRD2, DSP, DUSP26, EHD4, EMX1, EP300, ERBB2, ERC1, ERLEC1, EXD2, FGFRL1, FIG4, FOLR1, FZD3, GABBR2, GHRL, GLI3, GNB3, GNL3, GPR84, GRB2, GSTO2, HAS2, HCK, HNRNPH3, HOMER1, ID4, IFIH1, IFIT1, IFT27, IGSF21, JCAD, JMJD1C, KAT6B, KATNAL1, KCNC1, KCNK18, KDM4C, KIF20A, KIFC3, KLF15, KLHL22, KRT19, LEP, MAP2, MAP2K5, MAPK14, MAT1A, MBNL2, MFN2, MT3, MYOM1, NAA15, NANOG, NCK1, NCKAP1, NDC80, NDRG4, NEK6, NKX2-1, NOP53, NPY, NR1H2, NSF, NUCKS1, OR5M3, OSBP, OSBPL9, P3H4, PATZ1, PDGFB, PICALM, PIGG, PINK1, PITX3, PLRG1, POLB, PPARGC1A, PPP3CC, PRDX1, PRMT2, PRODH, PRPF6, PSENEN, PTPRS, RAB2A, RAB3IL1, RAD54L, RAMP2, RAP1B, RHCE, RNASET2, SCN10A, SDHC, SENP1, SETX, SF3B2, SKOR2, SLC1A2, SLC29A2, SLC34A1, SLC37A4, SLC6A1, SLC8A3, SMARCB1, SNX13, SPG11, SRPK1, STARD13, STX5, STXBP4, TDP2, TEP1, TERF2, THBS1, TNKS2, TP53, TPR, TRIM46, TRIM54, TSNAXIP1, TXK, UNC13A, UNC5D, UNC93B1, VNN1, VPS39, WDR82, XCL1, YAP1, YKT6, YY1, ZEB2, ZMYND8

Column: NIHMS1554664-supplement-Sup_DataSet_4.xlsx-GO_BD_FB-Unnamed_34
Genes (170): ABCA12, ABL1, ACAT1, ACTR1A, ADAM2, AFG1L, AHCYL2, ANXA1, AP3S1, APOA1, APOA4, AQP4, ARL6, ATP1B2, ATP6V1E1, AURKA, BIRC2, BMPR1A, BOK, BPGM, CAV1, CD2, CD44, CDC42, CELF6, CHMP4B, CHP1, CHRNA1, CHRNB1, CNIH1, CNN2, CNOT7, COPZ1, CPT1A, CPT2, CREBL2, CRTC1, CYB5B, CYC1, CYP1B1, DAG1, DENND5B, DGKI, DHX32, DIS3, DISC1, DKK1, DLGAP5, DNM2, DRC4, EBF3, EIF2S1, ELL, EPHB2, EXOC4, FCER1G, FERMT2, FGF2, FOXO1, GBA1, GCM1, GLRA1, GLUL, GMIP, GPLD1, GSTP1, GTPBP1, H3-3A, HNRNPM, HSP90AB1, HSPH1, IL36R, IRF4, ITGAX, KAT8, KCNQ5, KDM2A, KDR, KEAP1, KIF14, KLF5, KPNB1, LGALS1, LIMCH1, LRP2, LYN, MAEL, MAP1B, MAP4, MARK3, MCAT, MDH2, MDM2, MFGE8, MTBP, MTMR3, NCALD, NCOR1, NDEL1, NDUFA13, NECTIN2, NEK2, NFKBIA, NKX2-1, NOTCH3, NUS1, OCA2, OR5J2, PLCG1, PLD1, PLK1, POLDIP3, PPARG, PPP1R15B, PPP1R1B, PPP1R9B, PRKAG1, PRKCD, PRMT9, PTCH2, PTK2, PTPRS, PUM1, PUM3, QDPR, RAB2A, RABL2B, RICTOR, ROBO1, SCP2, SEC23IP, SETD2, SGK3, SHH, SLC25A29, SLC34A1, SNRPA1, SNX19, SPARC, SPI1, STN1, STX18, SULT2B1, SYT9, TIAM1, TICRR, TK2, TMC6, TMEM165, TRAK1, TRIP11, TRIP4, TSC2, TTBK1, TTC28, UCHL1, UFD1, UQCRB, VPS18, VPS35, VPS4B, VRK1, WDR6, XCL2, YWHAZ, YY1, ZBTB20, ZFYVE26, ZNF451, ZW10

Column: NIHMS1554664-supplement-Sup_DataSet_4.xlsx-GO_BD_FB-Unnamed_35
Genes (167): ACO2, ACTN4, ADAM8, ADCY5, ADD2, AFDN, AGO4, AKR1D1, AKT1, ANKRD27, ANXA9, AP3M1, APOA1, APOBEC3H, APOH, ARL6, ATP1A4, ATP2A2, ATP6V0A2, ATP6V1B2, AURKA, BAG5, BAX, BMF, BMP4, C2CD5, CBS, CC2D2A, CCBE1, CCKAR, CCSER2, CD40, CHCHD2, CHD8, CHRNB2, CHRNB3, CIRBP, CLDN18, CNN2, CNTN2, COG2, COPS8, COX5B, CRTC1, CSK, CXADR, CYP26A1, DNA2, DNAH1, DNAJC2, DOCK2, DRD4, DYNLL1, ENO1, EPHB2, EPPIN, ERBB2, FANCD2, FGF4, FGFR1, G3BP2, GAD2, GAPDH, GBF1, GHRL, GLI1, GOSR2, GSK3B, H2AZ1, HLF, IER5, IFT172, IGSF21, IL18, IL18RAP, KCNS3, KDM4D, KIF21A, KIF2B, KIT, KLF4, KMT2D, LAMP3, LETM2, LRRK2, LYNX1, MAP2K1, MAPKAPK3, MCM2, MECR, MED25, MIS12, MT3, MTIF2, MYOF, NAPEPLD, NDC80, NDUFS2, NEK9, NEURL1, NFATC4, NIN, NRG1, NRP1, OPA1, OR5AN1, PABPC1, PACSIN2, PAPOLA, PARD3, PARK7, PIGH, PITPNM1, PKM, PON3, PPARG, PPP1R9A, PRDM16, PRKAG1, PRKCB, PRPF4, PTGES3, PTN, PTPRB, PTPRE, RAB32, RBM24, S100A7, SBDS, SCARB1, SEC24A, SEMG1, SF3A1, SHARPIN, SLC18A3, SLC22A4, SLC35C1, SMC3, SNAP25, SNX16, SORT1, SOX9, SPTBN2, STAT3, STAU1, STX10, SV2A, TCAP, TERF1, TGFB1, TH, TMC6, TNFRSF1B, TNRC6B, TRIM29, TRPM1, UBA52, UBE2E2, UQCRB, VAMP5, VPS33B, VTI1B, WNT3, WTAP, YKT6, ZDHHC23, ZFAND6

Column: NIHMS1554664-supplement-Sup_DataSet_4.xlsx-GO_BD_FB-Unnamed_36
Genes (171): ACACB, ACADM, ACOD1, ACTR5, ADCY6, ADSS1, AHCYL1, AKT1, AKTIP, ANKRD27, AP3M1, AQP1, ARHGAP21, ASH1L, ATP5PO, BIRC5, BLOC1S4, BMPR1A, BRCA2, BTBD8, C1QTNF2, CAMK2G, CAP2, CAPRIN1, CAT, CAV1, CBFA2T3, CD160, CDK10, CEP128, CERT1, CHCHD6, CHRM4, CHRNA6, CHRNB2, CIZ1, COX6A2, CRX, CSPG5, CXCL9, DAD1, DAGLA, DAZL, DDX25, DDX6, DGKQ, DNAH6, EIF2AK1, EP300, ESCO2, FERMT2, FGFBP1, FGFR2, FKBP1A, FNDC3A, FOXE1, FOXL2, FOXO3, FOXP1, FSCN1, GABRA6, GCHFR, GDAP1, GLI2, GNB1, GNB3, GRN, HCRT, HDAC2, IFT25, IKBKB, IL6, INA, INPP5K, KATNB1, KCNG2, KDM1B, KLHL42, KMT2D, LAT, LDLRAP1, LEP, LHPP, LTBP4, MCHR1, MDGA2, MKNK1, MTG2, MYLK, NAPA, NCK1, NDUFAF1, NFATC2, NLRC5, NLRP1, NOP14, NPTX2, NR2E1, NTRK3, NUDT9, OGDHL, OR14C36, OSBPL10, P2RX4, PAK4, PCMTD1, PDCD7, PDGFRA, PGAP1, PHF5A, PIGU, PLA2G10, PLEC, PMP2, POMC, POU3F2, POU4F3, PPARD, PPARGC1A, PPDPF, PPM1F, PPP4R2, PRKAA1, PRKD1, PRM2, PTPRE, RASIP1, RFC5, RIN1, ROCK1, SCD, SDCCAG8, SEC23A, SF3A1, SLC16A5, SLC18A2, SLC22A5, SLC24A5, SLC25A27, SLC28A3, SLC6A4, SLIT2, SNAPIN, SNRPD3, SOX9, SPIN1, SPRY2, SREK1, SRP68, STX11, STX2, STX6, STX8, TBC1D17, TBL2, TERF1, TGS1, TNFAIP3, TRIM46, TRPC6, TRPM2, TSG101, TTN, UBN1, USP7, VAV2, WNT1, YKT6, ZC3H14, ZEB2, ZFYVE27

Column: NIHMS1554664-supplement-Sup_DataSet_4.xlsx-GO_BD_FB-Unnamed_37
Genes (166): ABAT, ABCD3, ACTR2, ADORA1, AGXT, ANKRD27, AP2A1, APEX1, APOA2, ARHGEF2, ARL6, ATP6V0A2, AURKA, BMF, BMPR1A, BRD1, BUD31, CA9, CAPZB, CASC3, CBX5, CD53, CDH11, CDK5RAP3, CECR2, CHRD, CNOT12, CNOT2, COG3, COL1A1, COX17, CRYAB, CTCF, CTH, CTNNA2, CTPS1, CYP11B2, DDC, DDRGK1, DGKD, DNAJC5, DONSON, DPPA3, DSN1, DUSP2, EPHA7, ERLIN2, ESS2, FABP3, FABP4, FASTKD1, FECH, FLOT2, FOXA2, FRS2, GABPA, GDF5, GLI1, GLRA1, GOLPH3, GPAA1, GRIK3, H3-4, HACD3, HES5, HNRNPC, HSF1, HTR2A, HTR7, IGSF22, INA, ING4, INPP5K, KCNH3, KIFC3, KLHL20, KLHL40, LATS1, LRRC7, MAP2K5, MAPK14, MAPK3, MAPKBP1, MAPT, MAVS, MEOX2, MINK1, MLPH, MMUT, MSH2, MYH15, MYO1C, MYO5A, N4BP1, NCAN, NCKIPSD, NDEL1, NDUFS2, NDUFV3, NEDD4, NLRP12, NME4, NPPA, NQO1, NR2C1, NRCAM, NUP153, NUS1, OGFOD1, OR10Q1, ORM2, OTUB1, PAN2, PI4KA, PICALM, PLA2G7, PLSCR4, POU3F2, PPP3CB, PRDX5, PRKCD, PSEN1, PTP4A3, PTPRA, RAB27A, RAB3B, RAE1, RASAL3, RGS17, RNASEL, SCAP, SEC14L2, SFTPA1, SIPA1L3, SLC18A3, SMAD7, SMOC2, SNRPD3, SNW1, SNX19, SNX8, SRF, SRPRA, SRSF12, STK17B, STMN1, SYNE2, TCF12, THBS1, TIPIN, TP53, TPI1, TPTE2, TRAF5, TRAPPC12, TRAPPC6B, TREH, TRIM14, TSLIG3B, TSNARE1, TTBK1, TTN, UCKL1, VPS45, WDR82, YARS2

Column: NIHMS1554664-supplement-Sup_DataSet_4.xlsx-GO_BD_FB-Unnamed_38
Genes (163): ABCG1, ADAM8, ADAP1, AKT2, APOC3, ARC, ARHGEF7, ARIH2, ATP6V0A1, BET1L, BLOC1S5, BMAL1, BMF, BMP8A, BPGM, BRD4, BTBD8, CACNG8, CAMSAP3, CCDC97, CCL22, CDC25B, CDK5, CHMP4B, CHRM2, CHRNB3, CHSY1, CNOT3, CNR1, COX7A1, CPEB1, CRB1, CRK, CSNK1A1, CUL2, CYB5R3, CYCS, CYP1A2, CYP2A13, CYP4F2, DBF4B, DKK1, DKKL1, DLAT, DUSP26, DYRK1A, E2F1, EARS2, EDEM2, EHMT1, EIF3L, EZR, FGF9, FGFR1, GATAD2B, GEMIN2, GLG1, GLI1, GNB5, GPHRA, GRIN2A, GSK3B, H1-0, HIF1A, HTR1B, HTR5A, IGF1R, IGF2R, IL3, IRF1, JAK3, KAT5, KCNH1, KDM4C, KIF14, KIF2B, LCAT, LDLRAP1, LMO4, MBP, MCM3AP, MCM6, MSH2, MSRA, MUL1, MYL11, MYO9A, NANOG, NASP, NEURL1, NEUROD1, NFE2L2, NKX2-2, NME1, OGDHL, OR5AK2, ORM1, OSBPL2, OSTM1, OTULIN, PARD3, PARP11, PBX1, PCK1, PDCD10, PDGFRB, PDK1, PDX1, PDZK1, PHB2, PITX3, PIWIL1, PLA2G1B, PLD1, PPARD, PPP1R12A, PPP1R9B, PRKAR2A, PRKCA, PRM1, PROX1, PSEN1, PTGES2, PTK2B, PTPN22, PTPN6, PTPRO, RAB29, RAB7A, RABEPK, RBX1, RC3H1, RHOA, RNF34, RPS6KB1, SCP2, SEC23B, SKI, SLAMF1, SLC2A8, SLC9A5, SNX27, SPP2, STAC2, STK16, STOML2, SYDE2, TCF4, TDRD1, TECTB, TET3, TEX12, TFIP11, THBS1, THNSL2, TMEM108, TNKS, TOX3, ULK4, UQCRQ, WNT5B, YKT6, ZMYM2

Column: NIHMS1554664-supplement-Sup_DataSet_4.xlsx-GO_BD_FB-Unnamed_39
Genes (157): ABCD3, ACAT2, ACTN1, ACTN2, AKR1C4, ALKBH2, ANAPC5, AP2A1, AP4M1, APC, APOA2, APOL1, ATP1B1, ATP5F1C, ATP6V1G1, BLOC1S2, BPIFB1, BRMS1, BZW1, CACNG7, CAD, CAMSAP2, CASP6, CBS, CCL17, CCL24, CDCA5, CEBPZ, CELF3, CHRM5, CHRNA6, CNIH3, CNTFR, COL7A1, COX5B, CPT1A, CROCC, CSK, CYLD, CYP4F12, CYTH1, DECR1, DICER1, DMC1, DRD4, DUSP3, DYNLT1, EFNA2, EFNA5, EOMES, ERCC2, ESR1, FCER1G, FGF2, FKBP6, FZD10, GABRB3, GAPDH, GDF7, GGT7, GLRA3, GRM5, HAAO, HMGB1, HNF1A, HYDIN, IFT57, INSIG2, IRS2, IST1, KHSRP, KIF13A, LOXL2, LRP2, MACROH2A2, MAPK14, MPP2, MREG, MSH6, MTHFR, MYO1C, MYO9B, NCAPD3, NFE2, NME1, NME2, NOD2, NPPA, NR2E1, NTRK3, OR5M8, P2RX4, PDCD10, PDPK1, PHKG2, PIK3C3, POLD3, POLR1B, PPARGC1A, PPP1CA, PPP1R9B, PRDM16, PRICKLE2, PRKAG1, PRKCD, PRKCZ, PRM3, PRMT2, PRR5L, PRXL2B, PTGES, PTPN22, RAB3A, RELA, RELB, RHOQ, RNF8, RNPS1, RPS6KB1, RUNDC3A, SACK1D, SCT, SEC23IP, SELENON, SEMA6A, SENP2, SETD2, SGF29, SIX1, SLC11A2, SLC25A20, SLC32A1, SLC45A3, SMYD2, SNRPG, SNU13, SRPK1, STAT3, STX19, STXBP3, SYNM, SYTL2, TENM4, TLR9, TMEM190, TNFSF4, TRIM32, TTBK1, UCKL1, VAC14, VAPA, VASH2, VCL, WNT1, WTIP, XRN1, ZC3H14

Column: NIHMS1554664-supplement-Sup_DataSet_4.xlsx-GO_BD_FB-Unnamed_40
Genes (151): ABAT, ABCG1, ACSS2, ACTN2, ADAMTS7, ADIPOR1, ADO, ADRB2, AFTPH, AMBRA1, AP3B2, AP4M1, APEX1, ARRDC3, AS3MT, ATF2, ATP5PD, B4GALT1, BAMBI, BTBD9, BUB1B, C3, CACNB3, CALM3, CAPN10, CAPZB, CASQ1, CAV2, CBL, CCT4, CDC23, CDIPT, CHD5, CHRNB2, CITED2, COBLL1, CPEB2, CRB2, CRHBP, CYP4A11, DDX5, DNAH1, DNAH7, DYNLT1, ECHDC2, EIF2AK1, ERBB2, EXOC6, EZH2, FGFR1, GBF1, GDF9, GFRA4, GLRA1, GORASP1, GPLD1, GRIK5, GSR, GUCY2C, HASPIN, HAX1, HDAC4, HES1, HNRNPH3, HTR2B, HTR7, IFT20, IGF1R, IL6R, INTS1, IRS2, ITGA4, JPH2, KATNAL1, KCNA2, KLF15, LAMA2, LAMP3, LGR5, LMF1, LMO7, LRRC14, MAP4K4, MAPK1, MAPKAPK5, MAX, MED13, MEIS3, MIF, MTHFR, MYOG, NBEAL2, NEB, NECTIN2, NEXN, NR1D1, OR8D4, OSBPL9, PACRG, PDE4B, PPA2, PPARGC1A, PPP1R3B, PPP1R9B, PTH1R, PTK2, PTK7, PTN, PURB, QKI, RAB32, RAP1A, RFC4, RNF4, RPL3, SCN7A, SDHC, SFRP1, SKIL, SLC4A10, SLIT2, SLIT3, SMO, SMYD3, SNRNP200, SNX10, SPG7, SPTAN1, SRSF2, STARD9, SUN2, SYNJ2, TBC1D10A, TCTA, THOC5, TIMP2, TMEM101, TNFAIP3, TNP2, TRIM35, TRIP11, TULP3, UNC13A, UQCRQ, USP10, VAMP2, YWHAE, YWHAG, ZC3HAV1, ZMAT5, ZNF385B

Column: NIHMS1554664-supplement-Sup_DataSet_4.xlsx-GO_BD_FB-Unnamed_41
Genes (151): ADAM12, AGA, AKT1, ALDH5A1, ANKLE1, AP5Z1, APOA1, ASAP1, BET1, BHMT2, CALM2, CAV1, CD300A, CEACAM6, CEMIP, CHMP2A, CHRNG, CIDEA, COPA, COX7B2, CRH, DAO, DCLK3, DDX19A, DDX5, DEPDC5, DPYS, DRD2, DUSP1, DYNLL1, EFNA3, EFNA5, EFNB2, EIF3D, ERC1, ETFB, EZH2, FABP5, FAF1, FBLN5, FGF20, FOXP1, FPR2, GCN1, GHSR, GOSR2, GRM5, GYPC, H1-8, HLF, HNRNPM, HOXD10, HPN, HSP90AB1, HSPB1, HSPD1, HTR1A, HTR3A, INPP4B, INTS13, IRF3, IRS2, ITCH, ITSN2, KCNA1, KHK, KIF20A, LRP5, LRP8, MAGOH, MAPK8, MDH2, MTMR9, MYH9, MYO3B, NACC2, NDNF, NDUFS5, NEBL, NEFH, NEK4, NEK6, NFASC, NFKBID, NFS1, NLK, NME5, NRXN2, NUMBL, OGDHL, OMG, OPA1, OR8H1, PANK2, PARD3, PCLO, PDGFRB, PHF13, PHF5A, PIK3R3, PIKFYVE, PLK2, POLB, POLR2D, PPARD, PPARG, PPP2R2D, PPP3CA, PRKAR1B, PRMT8, PRORP, PYCARD, RAB11A, RAB38, RACGAP1, RANGAP1, RAP1A, RNF31, RNF6, S100A12, SCAMP2, SETD2, SFRP2, SGCB, SHH, SLC2A8, SMTN, SOCS5, SQLE, SREBF1, SRP54, STK25, STOML2, SULF1, TAF8, TBC1D13, TBL1XR1, TBXT, TCF7L2, TFAP2E, THOC1, TRPC3, TWIST1, UGT1A8, VPS33A, WAC, WDFY1, XRCC5, ZMAT2, ZNF496, ZPR1

Column: NIHMS1554664-supplement-Sup_DataSet_4.xlsx-GO_BD_FB-Unnamed_42
Genes (147): ABAT, ACADS, ACTN1, ALG14, ANGPTL4, AP5B1, AQP1, ARG2, ASIC1, ASNS, ATG14, ATP10B, ATP5ME, ATP6V0C, ATP6V1G1, AURKA, BMP4, BMPR1B, CAPN3, CCNB1IP1, CCND1, CCR1, CDC45, CEP70, CHMP2B, CHRNA5, CLTA, COLQ, CPEB4, CPLX3, CSPP1, CTDNEP1, DENND1B, DIS3L2, DNAH1, DNAI3, DRD2, DST, DYNC1I1, E2F7, EFR3B, EGF, EGFR, EXOSC3, FADS2, FCGR2B, FCHO2, FOXA1, GAS6, GIT1, GLI3, GLUD1, GORASP2, GOSR1, GRIK4, H2AC25, HEXB, HNRNPK, HSCB, HSP90AA1, HTR3B, IFT57, INCENP, INVS, ITSN2, KASH5, KCNA1, KDM3A, KIF14, LHCGR, LMOD3, LUC7L2, MCOLN1, MIF, MYF6, MYH7B, MYL6B, NCALD, NECTIN1, NKX3-1, NOTCH1, NR4A3, NRBP1, NTRK2, OCSTAMP, OGDH, OR8K5, ORC1, PAEP, PDCD4, PDP2, PDPR, PIK3R1, PLEKHA4, PNN, POMC, PPARGC1A, PRKAG2, PRKCD, PRMT5, PTAFR, PTPN5, PYDC1, RAB17, RASAL1, RBBP5, RBM4, RIPK2, RPAIN, RTF1, SAMHD1, SATB2, SETD7, SF3A1, SIRT1, SLC11A2, SLC25A20, SLC25A25, SLK, SMCHD1, SMYD3, SNAPIN, SNW1, SNX10, SRR, SSH2, STAC, STAM2, STAT3, STX1A, SYNE1, SYT4, TBX20, TCP1, TICAM1, TIPE3, TKT, TRIM29, TRPM2, TSPO, UCKL1, UGT1A7, ULBP2, UQCRH, VPS53, WNT5A, ZC3HAV1

Column: NIHMS1554664-supplement-Sup_DataSet_4.xlsx-GO_BD_FB-Unnamed_43
Genes (145): AARS1, ABCB6, ABCD2, ABL1, ACHE, ACP4, ADGRL3, ADRB3, AKT1, ANKRD1, ARHGEF25, ASPDH, ASPM, ATP5F1C, ATP6V1B2, BBS2, BCL9, C12orf76, CACYBP, CAST, CAV2, CBS, CCR4, CD109, CDC34, CDT1, CENPT, CHD5, CHMP1A, CHMP2B, CLTC, COL2A1, COPB1, COPZ1, CORO1C, COX8A, CPEB3, CRK, CYBA, DAZAP2, DERL2, DLAT, DNAH6, DNAI3, ECHS1, EPB41L2, EPHA1, EPM2A, ERLIN1, FABP3, FABP4, FAM162A, FRK, GARS1, GEMIN6, GNAT1, GPD2, GREM1, GRID2, GRIK4, H3C13, HADHA, HNF1A, HOOK2, HTR1E, HTRA2, HYAL1, ITGAM, ITGB1, KMT2A, LBP, LDLR, LIMD1, LMTK2, MAP2K1, MAPKAPK5, MARK2, MNX1, MUC1, MYF5, MYORG, NIPSNAP2, NKX3-1, NR4A2, NR4A3, NUDT1, OR5T1, OR8H3, PDE8A, PDPK1, PIK3R2, PKHD1, PLEKHM2, PNN, PPIE, PPP1R2, PPP2CB, PPP3CA, PRKD1, PRPF6, PTK2B, RAB10, RAD9B, RBBP8, RBM11, RDX, REC8, RGS9, RHOQ, RICTOR, RPS6KA5, RTN4, RXFP2, SAMD15, SFRP1, SGSM3, SIRT1, SLC10A5, SLC17A7, SLC29A2, SLC5A6, SMAD3, SNAP29, SNAP47, SNRPD3, SNX17, SNX5, SUMO2, SYCE2, TCP1, TDO2, TET1, THAP1, THRA, TLE4, TNS2, TPM2, TRIM46, TWF2, TWIST1, UBE2B, ULBP3, UQCRH, VDR, YKT6

Column: NIHMS1554664-supplement-Sup_DataSet_4.xlsx-GO_BD_FB-Unnamed_44
Genes (139): ABAT, ABL1, ACOX3, ACP1, ADNP, AK1, AKT1, AP3B1, APOE, ATF2, ATP6V1A, ATXN3, AURKC, BRAF, BRCA2, CDC25B, CDK5, CHRNA5, CHTF8, CMKLR1, CNN3, CNTN2, COX8A, CTCF, CTNNB1, CTTN, CUBN, CXCL10, DDAH1, DENND1A, DEPDC5, DLGAP5, DUSP22, ECT2, EGF, EGR1, EPB41L3, EPHA4, ERFE, EXOC6B, FBXO22, FERMT2, FEZF2, FOXRED2, FTCD, FTL, GAA, GABRA2, GAP43, GATA3, GLDC, GOLPH3L, GRIN2B, GSC, GSTO1, H2AC20, HEBP2, HOMER1, HPCA, HSPA8, HSPH1, IGFBP2, IGFBP5, IKBKB, IL1B, IRAK3, IVD, JAM3, JCAD, KDELR1, KIF15, KLHL24, KPNA4, MAPK14, MCL1, MEIOB, MSH6, MTCL2, MYL5, NCF4, NCKAP1L, NCOA7, NME1, NPAS4, NRG3, NTRK2, OR8H2, ORC6, ORMDL3, PIK3CG, PIN1, PNRC1, PPIE, PPP1CC, PPP1R16B, PRELID1, PRPF6, PRRX1, PTCD1, PTGS2, PTP4A1, RAB29, RBM14, RBPMS, RNPS1, RPA1, RPH3A, SCGB3A1, SDHAF4, SEC24A, SFTPA1, SHH, SLC24A4, SMPDL3B, SNU13, SNW1, SORBS1, SPACA1, SPPL2A, SRF, SYCP2L, TBC1D13, TENT4B, TEX101, TIAM1, TMEM43, TMOD3, TNFAIP3, TNRC6A, TRIM14, TRPC3, TRPV1, TUT4, USB1, VEGFA, VPS4A, WNT9A, ZNF385D, ZP3

Column: NIHMS1554664-supplement-Sup_DataSet_4.xlsx-GO_BD_FB-Unnamed_45
Genes (136): ACD, AP1B1, APOBEC1, BCCIP, BLZF1, BMAL1, BNIP2, BRMS1, C3, C9orf72, CCAR2, CD63, CDH9, CHRNB1, CKB, CLEC12A, COBLL1, COL10A1, COL7A1, COX5A, CRIM1, CRNKL1, CSAD, CYP2E1, DAB2IP, DDX17, DNAI1, DOK5, DUSP11, EGR2, EIF5, EML1, EPHA4, EPS15, EREG, FOLR2, FOS, FOXO1, FOXP1, FPR2, GFRAL, GNAT1, GPX1, GRIA4, GRID2, GRIN1, H2AC21, HMGCR, HNRNPA2B1, ID4, IPCEF1, IRS2, ITGA4, JAM3, JPH2, JPT1, KIF16B, KIF1C, KIFC3, KPNB1, LBX1, LGALS1, LSM6, LYZ, MALT1, MTMR2, MYBPHL, MYOD1, NDEL1, NEUROD1, NFE2L2, NME2, NOTCH3, NPHS1, NRG3, NUBP2, OR13F1, OR5AS1, PADI4, PARP1, PASK, PDPK1, PICALM, PLEKHA8, POLI, POP1, PPIF, PPM1A, PPP2CA, PRKACB, PROX1, PUS7, RAB3A, RAD23B, RALB, RANGAP1, RAP1A, RBBP8, RBM24, RBX1, REST, RHBG, RO60, RTKN, SEPTIN4, SERPINB3, SESN2, SFRP2, SGO2, SLC10A2, SLC24A4, SLC6A1, SLFN11, SMC3, SPRED1, SRC, STMN1, STRN3, SUN1, SUPT16H, TBC1D12, TLE5, TNN, TRAF3, TRIAP1, TRPM7, UBE2B, UBTF, UQCRB, USO1, USPL1, VPS54, WNT10B, WNT6, WNT7A, ZNF385A

Column: NIHMS1554664-supplement-Sup_DataSet_4.xlsx-GO_BD_FB-Unnamed_46
Genes (132): AAGAB, ACTB, ADD2, AGXT, ALKAL2, ANK3, AP1M2, APOA1, APOC2, APOL3, ARFGEF2, ARID1A, ATP6V1D, ATP6V1G3, AXL, BCAN, BLOC1S1, C1QTNF1, CACTIN, CAPN2, CCK, CCL11, CCNB1, CDK9, CHEK2, CHMP5, CHRNA7, CHRNB1, CHRNB2, CHTF18, CLSPN, CNEP1R1, COPE, CPLX2, CTDSPL, CYC1, DAZL, DHX35, DICER1, DISP3, DNMT3A, EPHA4, EPHB1, ERI1, EXOC1, FCN1, FGF2, GABARAP, GDI2, GNAI2, GOSR2, GREM1, GRIA4, GRM1, H2BC21, HCN3, HIF1A, HMOX1, HORMAD1, HPCA, HRG, HRH2, HSD17B4, IL1B, IL21, KIF14, LMAN1, LMAN2L, LRRC59, LSM3, MAPK14, MAPK3, MARCHF1, MERTK, MFN2, MSX1, MTOR, MYB, NBN, NDEL1, NECTIN4, NOCT, NR1H2, OLR1, OPRD1, OR6B2, PARP10, PARP2, PAX1, PDGFRB, PDIA3, PFN1, PHF19, PINK1, PIP5K1B, PKLR, POPDC1, PRKCB, PSMC6, PTH, PTPRK, RELA, RFTN1, RHOA, RIN3, RND2, RTN2, RTN4, SALL1, SC5D, SDR16C5, SEC24B, SIRT4, SLC18A3, SLC25A12, SLC8A1, SMC3, SSH1, STK11, STRN, SUN1, TERB1, TERT, TF, THOC5, TMED5, TRIM37, TRPM2, TUBA1B, TYRO3, UBR1, ZNF385A

Column: NIHMS1554664-supplement-Sup_DataSet_4.xlsx-GO_BD_FB-Unnamed_47
Genes (132): ABAT, ADD1, AGO1, AKAP6, ANO6, AP1S1, APOA4, APOC2, APOE, APOH, ARPP19, ATAD2B, ATP11B, AURKC, BCHE, BCL2, BLM, BMP6, BRCA2, CAMSAP2, CASQ1, CCL19, CD300A, CDC45, CDH15, CDK5, CLTC, CLVS2, CNOT12, CNTN6, COQ5, DAG1, DCP1B, DDX5, DOK5, DUSP1, DUSP6, EDAR, ENKD1, EPB41L5, EPHA4, EPHB1, ERCC2, ERLIN2, ESR1, EZH1, FSCN1, G6PC1, GNAI2, GOSR1, GPER1, GPS2, GRIA1, GRIN1, GRK4, GRM1, H1-10, HADHB, HMGCR, IRF3, KCNB1, KLC2, KLF2, KMO, LCAT, LEP, LEPR, LYN, MED28, MEI1, MPL, MYBPC2, MYD88, MYO3A, NAGS, NDUFS2, NHERF1, NOD1, NR4A2, NRBP1, OIP5, OR5P3, OSBPL8, OVGP1, PARK7, PARP1, PAX2, PID1, PITX2, PLEKHA1, PLK1, POT1, PPP1CB, PREX1, PRKCZ, PRM2, PROCR, PRPF6, PSMC1, PTPRG, RAB32, RAP1A, RBM24, RCHY1, RELA, RHCE, ROBO1, RPL7L1, SHTN1, SLC4A10, SMARCAD1, SMN1, SNRNP70, SPG11, SPINT2, SRPK2, STK4, TAB1, TACR2, TDG, TRAIP, TTC21A, TUBA1A, UBE2B, UNC119, UNC13A, UNC5D, UQCR10, VAMP4, VTI1B, ZAP70, ZMAT5

Column: NIHMS1554664-supplement-Sup_DataSet_4.xlsx-GO_BD_FB-Unnamed_48
Genes (131): ABL1, ACADM, ACTB, ADA2, ADD1, APOC2, APPL1, ARFGAP1, ARFGEF2, ASCL1, ATG7, ATP13A2, ATP5F1B, ATP5PD, ATP8B3, B4GALT1, BCL11B, BNIP3, CACNA1B, CAMK2G, CAMSAP2, CAPZA1, CAVIN2, CCL24, CCNE1, CD226, CDC25B, CDC6, CDK5, CIRBP, CNIH2, CNTN2, COXFA4L2, CRHBP, CRNKL1, DCSTAMP, DDX6, DEFB104A, DOCK9, DYNLT2, ECHDC1, EDN1, EDNRB, EIF4E, ERFE, ETFBKMT, FAF1, FCER1G, FERMT1, FGF8, FKBP15, FOXO3, FOXP1, FZD3, GDF15, GGTLC1, GNAQ, GRIA1, GRIN2A, H3-5, HDAC5, HSPH1, HTR1A, HTRA2, IDE, IMMP2L, INS, ITGB1BP1, KIF1C, KIT, LPIN3, MAJIN, MAP1S, MAP2K1, MAPK7, MCM4, MMRN2, MPL, MRTFA, MTARC2, MTCL1, MVK, NAV3, NCAPG2, NCF4, NDUFV3, NEDD9, NOS3, NT5E, NUP54, OAS3, OR5P2, PADI2, PHF5A, PINK1, PPARG, PPM1A, PPM1G, PPP3R1, PRPF8, PTK2B, QKI, RAP2B, RB1, RGS4, RNASEH2A, RNF24, SCYL1, SESN2, SF3A2, SFTPD, SH3GL2, SLC10A4, SLC22A4, SLC2A3, SMAD2, SNAPIN, SNRNP70, SRI, SRR, TANC1, TBC1D9, TICAM1, TM9SF1, TRIM32, USP6NL, WFIKKN2, WIPF3, WNT7A, WNT9B, YY1AP1

Column: NIHMS1554664-supplement-Sup_DataSet_4.xlsx-GO_BD_FB-Unnamed_49
Genes (128): ACAA1, ADAM9, ADCYAP1R1, AKAP3, AKR1A1, ANGPTL4, ATL2, AURKA, BCL9, CAMK1, CAMK2G, CAT, CD180, CDC7, CEBPA, CELF4, CFC1, CHMP2A, CHP1, CHRNB2, CLEC14A, CNIH3, CNNM2, CNR1, CNTN2, COXFA4, CRAT, CRISP3, DCLK2, DDX23, DEFB104B, DENND1A, DNAJC5, DNMT3A, DOT1L, DYNLRB1, EPB41L1, ERRFI1, FADS1, FGFR4, FKBP15, FOXA1, FOXJ1, FZR1, GINS4, GJA1, GLDC, GNB3, GNRH1, GSTM4, H2AX, HSF1, HTR5A, IFT81, IRS2, KCNE2, KIF13A, KIF24, KLC2, KLHL20, LPIN1, LRAT, LRIG2, LRRK2, MAP3K8, MAPK14, MCEMP1, MKNK2, MOBP, MTMR4, MTSS2, NCK1, NDUFA6, NFKBIA, NHLH2, NOM1, NSD2, NTRK3, OR5D14, PAN3, PEX5, PHF19, PLEK2, PML, PNN, POP4, PPP2R2A, PRKCD, PROX1, PTH1R, PTK2, PTPRJ, PTPRS, RAB3GAP2, RAB7A, RASSF1, RGCC, RPRD1B, SCAMP3, SEC23IP, SELENOS, SF3A2, SLC22A5, SLC27A1, SMAD7, SNX19, SNX3, SNX5, SRR, STAU1, SUCLG1, SYCE1, SYCP3, SYNJ1, SYT10, TACR1, TCAP, TEK, TERF2, THOC7, TIAM1, TMED10, VPS51, XRN1, YJU2, ZMAT4, ZNF830, ZRANB3

Column: NIHMS1554664-supplement-Sup_DataSet_4.xlsx-GO_BD_FB-Unnamed_50
Genes (127): ACTN2, ADIPOR1, AGXT, ALDOA, ANO6, APOC2, AQP1, ARID1A, ARL1, ATP6V0C, AURKC, BAG5, BCL2L1, CACNA1C, CACTIN, CALM3, CARHSP1, CCL7, CD2, CD40, CDC34, CEP76, CFL1, CHMP1A, COPG1, COXFA4L2, CTSA, CXCL10, DDR2, DENND1A, DLX5, DMRTA2, EEF1A2, EGR1, EIF3E, EIF4G1, ESRRB, FADS1, FASN, FGF9, FOXC2, FXYD5, GABRB1, GOSR2, GSTO1, H1-0, HSP90AB1, HTR1F, HTR6, IHO1, IK, INS, IRAK2, KCNB1, KCNC1, KIF2A, KLC1, LBP, LSM1, MAPK1, MAVS, MCAT, MEF2D, MMP15, MRPL18, MYH10, MYO7A, MYOG, NIBAN2, NLN, NR1H2, NR4A2, OR5D18, OSBPL2, OXSR1, PANK2, PBRM1, PDGFB, PGM5, PIGL, PIGU, PKDCC, PML, POLR2I, POU3F2, PPARD, PPARGC1A, PPP2R1A, PPP3CC, PRDM14, PRKAA1, PRPF6, PTK2B, PTPRO, RAB32, RFC3, RNF11, RNF125, RPL6, SCNN1A, SDF4, SEC22A, SEC24D, SEMA7A, SHTN1, SIRT6, SLC27A2, SLC37A4, STAC3, STAT1, STIP1, STX2, TAF1L, TAF3, TCF4, TNIP2, TNN, TNR, TP53, TRPV1, TXNRD3, UQCRQ, USP7, VPS11, VTI1A, ZFPM1, ZRANB3

Column: NIHMS1554664-supplement-Sup_DataSet_4.xlsx-GO_BD_FB-Unnamed_51
Genes (125): ACRBP, ACTN2, ADGRB1, ADH5, ALDH5A1, APOC4, APOE, AREG, ARFGEF2, ARFIP1, ATP6V0D1, ATP6V1G3, B4GALT2, BRD7, CACNA1C, CADPS, CAPZB, CCL13, CCL2, CDH5, CEP162, CEP192, CHEK1, CHMP3, CHRNB2, CIT, CNN2, COMMD6, CRK, CWH43, CXADR, CXCL9, CYB5B, DHX35, DMRTC2, DNASE2, DNM2, EEA1, EOMES, EPHX2, ESYT2, ETFA, FGF10, FGG, FLT1, FOXO3, GAL3ST1, GATA2, GCN1, GEMIN4, GLI3, GRAP2, GRIN1, HAUS3, HES5, HMGCS1, HNF1A, HPCA, HTR1D, IDH3A, INPP5K, KIF24, LEMD3, LFNG, LILRB2, LMO4, LRP1, MAEA, MAP1B, MAPK1, MDGA2, MEN1, MIF, MOV10, MPHOSPH8, MST1R, MTCL2, MTTP, NDUFA13, NFIA, NPPC, NPRL3, NUP98, OR9Q1, P2RX2, P2RX7, PCK1, PDGFB, PFKFB2, PIH1D1, PINK1, POLDIP3, POLE2, POLK, PPP2CA, PPP2R1A, PRPF31, PRXL2B, PSMD7, PTK2B, PTPN22, PTPRK, RAB1A, RASSF8, RELA, RWDD3, S100A1, SET, SETD3, SHANK3, STARD3, SVIP, SYT9, TBC1D30, TCF21, TENM2, TMEM63A, TNKS, TRIM24, TUBGCP3, VAPA, VTI1A, WDR82, YWHAG, ZNF706
